Paper: PMC10562918
Source: Rummagene, which extracts columns of genes from supplementary tables. Genes are given as human symbols even where the study used another organism, and not in the table's order.

Column: main.nxml--Parameters
Caption: Considering the assumptions mentioned earlier, the meanings of various parameters are summarized in **Table 1**  Parameters symbol descriptionsCTRTRMβCPRPLμRCTPαCGRGRECI
Genes (10): TBXT, OCA2, AMACR, BLOC1S3, POMT1, CP, NDUFB6, CTSG, C4A, RGN
